Source: Rummagene, which extracts columns of genes from supplementary tables. Genes are given as human symbols even where the study used another organism, and not in the table's order.

Genes (13): ABCD3, ACAA1, AGPS, ECI2, FAR1, GSTK1, HSD17B4, PECR, PEX1, PEX13, PEX14, PEX3, SCP2
Column: 41467_2022_32488_MOESM6_ESM.xlsx-TableS3E_OC43-Comparisons-Unnamed_20
Caption: 2-to-5-fold (Fig. 1C). In contrast, influenza downregulates many MCS proteins by approximately 2-fold, and HCoV-OC4**3**  Supplementary Data 3

Genes (8): FAF2, HSD17B11, LPCAT1, LPCAT2, NSDHL, PLIN3, RDH10, SET
Column: 41467_2022_32488_MOESM6_ESM.xlsx-TableS3E_OC43-Comparisons-Unnamed_45
Caption: 2-to-5-fold (Fig. 1C). In contrast, influenza downregulates many MCS proteins by approximately 2-fold, and HCoV-OC4**3**  Supplementary Data 3

Genes (224): ABCE1, ABCF1, ABCF2, ADSL, AHNAK, AHNAK2, AIMP1, AKAP12, ALDH1A1, ALDH1L1, ALG2, AMPD2, AP1G1, APBB1IP, APEH, ARFGEF1, ARHGEF1, ARMC6, ASMTL, ASNS, ATXN2, ATXN2L, B2M, BABAM1, BAG3, BAG6, BAIAP2, BAIAP2L1, C1orf116, CACYBP, CAND1, CAPRIN1, CARS1, CASP8, CAST, CCDC124, CCNB1, CDC20, CDV3, CNN3, COPB1, CRYAB, CSDE1, CSE1L, CYB5A, DARS1, DAZAP1, DCDC2, DDI2, DIS3, DNM1L, EEF2, EHBP1, EIF2AK2, EIF2B5, EIF2S1, EIF3G, EIF4B, EIF4G1, EIF4G2, EIF5, ELP3, ENAH, ENO1, EPHX2, EPRS1, EPS15, ERAL1, ESD, FAM114A1, FAM120A, FASN, FKBP4, FLII, FLNA, FMR1, FXR1, G3BP2, G6PD, GAPVD1, GEMIN5, GIGYF2, GMIP, GPS1, GSPT2, HARS1, HSP90AA1, HSPB1, HSPH1, HUWE1, IGF2BP2, IKBKG, KCMF1, KIF21A, KIF5B, KLC2, KPNA1, KPNB1, LARP4, LARP4B, LIMA1, LPP, LRCH3, LTN1, LTV1, MAGED2, MAP1B, MAP2K1, MAP4, MAPRE1, MCMBP, MIOS, MTHFD1, NCK1, NEDD8, NF2, NIBAN2, NME1, NSFL1C, NTMT1, NUDC, OLA1, OPTN, OXSR1, PABPC4, PAIP1, PCBD1, PDAP1, PDCL3, PFDN2, PHGDH, PIN1, PKM, PLCG1, PPIL4, PPP1R13L, PPP3CA, PPP6R1, PPP6R3, PRKCA, PRKCD, PRRC2C, PSAT1, PSMB7, PSMC1, PSMD3, PSMF1, PSMG1, PUM1, PXN, RAB23, RABGAP1, RAD23A, RANBP1, RANGAP1, RARS1, RBMS1, RDH14, RELA, RIPK2, RNASEH2A, RNH1, RPAP3, RPL10, RPL13, RPL19, RPL24, RPL27A, RPN1, RPS16, RPS23, RPS24, RPS3A, RPS6, RPS8, RRM2B, S100A6, SAE1, SAMD4B, SERBP1, SH3GL1, SHC1, SLAIN2, SND1, SNX17, SNX9, SOD1, SPAG9, SPATS2, SPATS2L, SQSTM1, ST13, STAT1, STAU1, STRAP, STXBP2, TAB1, TACC3, TES, THUMPD3, TP53BP2, TSC2, TTC1, TXN, TXNDC9, TXNL1, UBA5, UBA6, UBQLN2, VCP, WARS1, WDR26, XPNPEP1, XPO1, XPOT, YARS1, YBX1, YTHDF2, ZC3H15, ZC3H4, ZC3HAV1, ZC3HAV1L, ZFYVE16, ZNF622
Column: 41467_2022_32488_MOESM6_ESM.xlsx-TableS3E_OC43-Comparisons-Unnamed_50
Caption: 2-to-5-fold (Fig. 1C). In contrast, influenza downregulates many MCS proteins by approximately 2-fold, and HCoV-OC4**3**  Supplementary Data 3

Genes (322): ACTL6A, ADAR, ADD1, ADI1, ADPRS, ANLN, ANP32A, ANP32B, ANP32E, AQR, ARFGEF1, ARID1A, ATM, BABAM1, BAG6, BMS1, BOD1L1, BOP1, BRD4, BYSL, CACYBP, CAND1, CAPG, CARM1, CBX5, CCDC86, CCNK, CDC20, CDC27, CDK12, CDK2, CDKN2AIP, CELF1, CHAMP1, CHD4, CNDP2, COPS5, CPSF1, CPSF6, CRKL, CSE1L, CSTF1, CSTF2, CSTF2T, CSTF3, CTBP1, CTNNBL1, CTR9, CUL2, CUL4B, CWC27, DAZAP1, DDB1, DDI2, DDX21, DEK, DIS3, DNAJB6, DNAJC8, DOCK1, DVL2, EFTUD2, ELAC2, ERCC3, EWSR1, FAHD1, FAM114A1, FAM50A, FEN1, FIP1L1, FKBP4, FKBP5, FLII, FOSL2, FUBP1, FUS, GATAD2A, GATAD2B, GET3, GET4, GLYR1, GMIP, GPKOW, GPS1, GRWD1, GTF2E1, GTF2E2, GTF2F1, GTF2I, GTF3C5, H1-10, HDAC1, HDGF, HEATR3, HECTD1, HEXIM1, HLTF, HNRNPA0, HNRNPA1, HNRNPA2B1, HNRNPA3, HNRNPAB, HNRNPC, HNRNPD, HNRNPF, HNRNPH1, HNRNPH2, HNRNPK, HNRNPL, HNRNPM, HNRNPR, HNRNPU, HNRNPUL1, HNRNPUL2, HSPH1, HTATSF1, HUWE1, ILF3, IMP3, INTS9, IRF2BP2, IRF2BPL, ITCH, IWS1, JUN, KDM3B, KHDRBS1, KHSRP, KIF2A, KPNA1, KPNA2, KPNA4, KPNB1, KRR1, LONP1, LOXL2, LSM2, LTV1, LYAR, MAGED2, MBD2, MBNL1, MCM2, MCM4, MCM5, MCM6, MCM7, MCMBP, METTL1, MGLL, MGMT, MICAL3, MIOS, MKI67, MLH1, MMS19, MORF4L2, MTA1, MTA2, MYO6, NANS, NASP, NCBP2, NEDD8, NMRAL1, NOL6, NONO, NOP14, NOP58, NOSIP, NPM1, NSA2, NSFL1C, NSUN5, NTMT1, NUCLEOLIN, PARP1, PAX8, PBRM1, PCBD1, PCNA, PCNP, PDCL3, PDS5A, PDS5B, PDXK, PELP1, PES1, PFKFB2, PFKFB3, PHAX, PHF5A, PIN1, PKN2, PLEKHA1, POLD2, POLR1A, POLR1G, PPIL4, PPM1G, PPP1R10, PPP1R8, PPP3CA, PPP4R2, PPP6R3, PRKDC, PRPF3, PRPF8, PSIP1, PSMA1, PSMB2, PSMB7, PSMC1, PSMD3, PSMD4, PSMD7, PSME3, PSMG1, PSPC1, PTMA, PUF60, QRICH1, RABGGTA, RACGAP1, RAD21, RAD23A, RALY, RAN, RANBP3, RBBP4, RBBP7, RBM12, RBM15, RBM22, RBM3, RBM5, RBM7, RDH14, RECQL, RFC1, RFC4, RIMOC1, RNASEH2A, RNF20, RPA1, RPA2, RPL27, RPS6KA4, RRM2B, RRP1B, RTCA, SAE1, SAFB, SAP30BP, SCAF4, SCAF8, SCRIB, SET, SF3A1, SFPQ, SIN3A, SKIC8, SLTM, SMARCA5, SMARCC1, SMARCC2, SMARCD2, SMC1A, SMNDC1, SNRNP70, SNW1, SP1, SPTY2D1, SREK1, SRRT, SRSF5, SRSF7, STAT1, STX6, SUGP2, SUMO3, SUPT5H, TAF15, TBK1, TCERG1, THOC3, TKT, TMA16, TNFAIP8, TOE1, TOP2B, TRA2B, TRIM28, TRMT6, TSNAX, TXN, U2AF2, UBA6, UBE2M, UBXN7, UPP1, VCP, VWA5A, WBP11, WDHD1, WDR26, WDR3, WDR33, WDR55, XPO1, XPO5, XPOT, XRCC1, XRCC5, XRCC6, XRN2, ZC3H4, ZCCHC8, ZNF207, ZNF326, ZNF638, ZRANB2
Column: 41467_2022_32488_MOESM6_ESM.xlsx-TableS3E_OC43-Comparisons-Unnamed_55
Caption: 2-to-5-fold (Fig. 1C). In contrast, influenza downregulates many MCS proteins by approximately 2-fold, and HCoV-OC4**3**  Supplementary Data 3

Genes (66): AFG3L2, AHNAK, ANK2, ANO6, ANXA2, ANXA6, ATG5, ATP1B1, ATP2A2, ATP2B4, ATP2C1, BAX, BIN1, CAMK2D, CDK5, CHERP, CUL5, CYBA, DIAPH1, FGF2, FKBP1A, FMR1, G6PD, GSTO1, HOMER3, HSPA2, HTT, IBTK, ITGAV, ITPR3, LETM1, LGALS3, LYN, MCU, MICU1, NCS1, PANX1, PDPK1, PKD2, PLCG1, PMPCB, PRKACA, PRKD1, PSEN1, PTPRJ, RRAD, SEC61A1, SESTD1, SLC25A23, SLC3A2, SRI, STIM1, STOML2, SUMO1, THADA, THY1, TMEM165, TPCN1, TRPC4AP, TRPM4, UBASH3B, UBQLN1, VCAM1, VDAC1, VMP1, YWHAE
Column: 41467_2022_32488_MOESM6_ESM.xlsx-TableS3E_OC43-Comparisons-Unnamed_70
Caption: 2-to-5-fold (Fig. 1C). In contrast, influenza downregulates many MCS proteins by approximately 2-fold, and HCoV-OC4**3**  Supplementary Data 3

Genes (86): ABCA3, ABCD1, ACADVL, ACSL3, AKR1C3, AKT1, AKT2, APPL2, ASAH1, ATP1A1, CAPN2, CAV1, CD81, CDC42, CDK4, CERS2, CHP1, CPT1A, CTDNEP1, DAB2, DAGLB, DDX20, DHCR7, DNAJC19, EDF1, EIF6, ELOVL5, EPHX2, ERLIN2, FABP3, FABP5, FGF2, GOLM1, H6PD, IDH1, IGFBP7, LACTB, LAMTOR1, LDLR, LONP2, LPCAT1, LPCAT3, LPGAT1, LPIN1, LYN, MACROH2A1, MBOAT7, MLYCD, MTMR1, MTMR2, MTOR, NFKB1, NPC2, ORMDL2, PDK1, PDK3, PHB2, PIK3R4, PIP4K2A, PIP4K2B, PIP4K2C, POR, PRKAA1, PRKAG2, PRKCD, PRKD1, PRMT3, PSAP, PTK2, RDH10, RNF213, SCARB1, SEC14L2, SF1, SIRT3, SOD1, SORBS1, SPHK1, SRC, STAT5B, STOML2, STUB1, TBL1XR1, TSPO, VAV2, ZMPSTE24
Column: 41467_2022_32488_MOESM6_ESM.xlsx-TableS3E_OC43-Comparisons-Unnamed_75
Caption: 2-to-5-fold (Fig. 1C). In contrast, influenza downregulates many MCS proteins by approximately 2-fold, and HCoV-OC4**3**  Supplementary Data 3

Genes (290): AAAS, ABCA3, ABCB6, ABCC4, ABCD1, ABCD3, ABLIM1, ACOT8, ACTC1, ACTG1, ACTR2, ACTR3, AFG3L2, ANLN, AP4M1, ARF4, ARFIP2, ARHGAP35, ARHGEF5, ARL3, ARL8B, ATG16L1, ATG3, ATG4B, ATG5, ATG7, ATP2A2, ATP6V0D1, ATP6V1D, ATXN10, ATXN2, ATXN2L, BAG3, BAX, BCCIP, BOP1, BRIX1, C1QBP, CC2D2A, CDC20, CDK2, CDS2, CETN2, CFAP298, CFL2, CHMP1A, CHMP2A, CHMP2B, CHMP4A, CHMP4B, CHMP5, CHMP6, CHMP7, CIRBP, CLASP1, CNOT1, CNOT2, CNOT6L, CNOT7, CSDE1, CSNK1D, CSRP1, CSRP2, DBNL, DCDC2, DCTN1, DDX28, DDX3X, DDX6, DHX29, DHX30, DHX37, DNAAF10, DRG1, DYNC1H1, DYNLL1, EDC3, EHD1, EHD2, EHD4, EIF2A, EIF2S1, EIF6, EML3, ERAL1, EXOC4, EXOC5, EZR, FASTKD2, FHOD3, FLII, FLNA, FLNC, FNBP1L, FSCN1, G3BP1, G3BP2, GABARAP, GALNT11, GBA1, GBF1, GDI2, GOLGA2, GORASP2, GSN, HACL1, HAUS6, HDAC6, HGS, HNRNPU, HTT, HUWE1, ITGB1, KIF11, KIF15, KIF2A, KIF3B, KIF4A, KIFC1, KPNB1, LAMA5, LONP2, LRBA, LRSAM1, LSM14A, LSM3, LSM4, MAP1LC3B, MAP4, MAPRE1, MAVS, MDN1, MLH1, MRPL20, MRPL22, MRPS11, MRPS2, MRPS7, MRTO4, MSN, MTCH2, MYL9, NDC80, NEK1, NEK7, NIP7, NLE1, NOP2, NPM1, NSFL1C, NUDCD3, NUMA1, NUP62, OCRL, OGFOD1, PAFAH1B1, PARVA, PATL1, PDCD6IP, PEX1, PEX13, PEX14, PEX16, PEX3, PIK3C3, PIP4K2A, PIP4K2B, PIP4K2C, PLEC, PLS1, POLDIP2, PRKAA1, PRKAA2, PRKAR1A, PRKDC, PRRC2C, PSEN1, PTPN23, RAB11A, RAB14, RAB1A, RAB1B, RAB23, RAB32, RAB34, RAB3GAP1, RAB3GAP2, RAB43, RAB5A, RAB8A, RAB8B, RABEP2, RABL2B, RACGAP1, RALB, RCC1, RDX, RHOA, RILPL1, RNF213, RO60, RP2, RPF2, RPL10, RPL11, RPL23A, RPL24, RPL3, RPL38, RPL5, RPL6, RPLP0, RPS14, RPS15, RPS19, RPS23, RPS27, RPS27L, RPS28, RPS3, RPS5, RPSA, RRP7A, RRS1, SBDS, SCFD1, SCP2, SDCBP, SEC22B, SEPTIN6, SEPTIN7, SEPTIN9, SH3GLB1, SH3PXD2B, SMAD4, SMC1A, SMC3, SNAP29, SNF8, SNX4, SNX7, SPG11, SQLE, SRC, STAG2, STAM, STOML2, STX12, STX18, STX7, SYNE2, TCIRG1, TFRC, TIA1, TMEM41B, TMF1, TMOD3, TPM1, TPR, TPX2, TRAPPC12, TRAPPC8, TRIM37, TSG101, TUBB, TUBGCP2, TUBGCP3, UBAP2L, UBQLN1, UBQLN2, VAT1, VPS11, VPS25, VPS28, VPS36, VPS37A, VPS4A, VPS4B, VTA1, WDR1, WDR11, WIPI1, XRCC5, YAP1, YTHDF1, YTHDF2, YTHDF3, ZDHHC6, ZFAND6, ZNF207
Column: 41467_2022_32488_MOESM6_ESM.xlsx-TableS3E_OC43-Comparisons-Unnamed_80
Caption: 2-to-5-fold (Fig. 1C). In contrast, influenza downregulates many MCS proteins by approximately 2-fold, and HCoV-OC4**3**  Supplementary Data 3

Genes (551): AAK1, ABCA1, ABCC4, ACAP2, ACSL3, ACTB, ACTG1, ACTR1A, AKT2, ANK2, ANKFY1, ANKRD13A, ANO6, ANXA11, ANXA2, ANXA3, AP1B1, AP1G1, AP1G2, AP1M1, AP1S1, AP1S3, AP2A1, AP2A2, AP2B1, AP2M1, AP2S1, AP3B1, AP3D1, AP3M1, AP3M2, AP3S1, AP4M1, APP, APPL1, APPL2, ARCN1, ARF1, ARF4, ARF5, ARF6, ARFGAP1, ARFGAP2, ARFGAP3, ARFGEF1, ARFGEF2, ARFIP1, ARHGAP1, ARHGAP12, ARHGAP17, ARHGAP27, ARL1, ARL3, ARL4C, ARL8B, ATAD1, ATG3, ATG5, ATP2A2, ATP2C1, ATP6AP1, ATP6V1H, ATXN2, B2M, BCAP29, BCL2L1, BICD2, BIN1, BMP2K, BNIP1, BSN, C17orf75, CALR, CAMLG, CANX, CAP1, CASK, CAV1, CAV2, CBL, CCDC22, CCDC93, CD151, CD2AP, CD47, CD63, CD81, CD9, CDC42, CDC42SE2, CDK5, CHM, CHMP1A, CHMP2A, CHMP2B, CHMP4A, CHMP4B, CHMP5, CHMP6, CHMP7, CLASP1, CLCN3, CLINT1, CLN5, CLTA, CLTB, CLTC, CLU, CMTM6, CNN2, COG1, COG2, COG3, COG4, COG5, COG6, COG7, COG8, COMMD1, COPA, COPB1, COPB2, COPE, COPG1, COPG2, COPS5, COPZ1, CORO7, CPNE1, CSK, CSNK1D, CTBP2, CTNNB1, CTTN, CUL3, CYBA, CYTH2, DAB2, DBNL, DCLK1, DCTN1, DENND10, DENND3, DNAJC13, DNAJC5, DNM1, DNM3, DOCK1, DOP1B, DPYSL2, DTX3L, DYSF, EEA1, EHBP1, EHD1, EHD2, EHD4, ELMO2, EPG5, EPHB2, EPN1, EPN2, EPS15, EPS15L1, ERC1, ERGIC1, ERGIC2, ERGIC3, EXOC1, EXOC2, EXOC4, EXOC5, EXOC6B, EXOC7, EXOC8, EZR, FCHO2, FKBP15, FLNA, FLOT1, FMR1, FNBP1L, GAK, GAPVD1, GBF1, GCC2, GDI1, GDI2, GGA1, GGA2, GIPC1, GIT1, GNAI2, GNAI3, GOLGA2, GOLGA4, GOLGA5, GOLGA7, GOLPH3, GOLPH3L, GOLT1B, GOPC, GOSR1, GOSR2, GPR107, GRB2, GSN, GULP1, H1-1, HAVCR1, HEATR5A, HEATR5B, HGS, HIP1R, HMGB1, HMOX1, HNRNPK, HOOK1, HOOK3, HRAS, HSPA14, HSPA2, HSPA8, HTT, HYOU1, IGF2R, INPPL1, ITGA2, ITGAV, ITGB1, ITGB3, ITSN1, ITSN2, JAGN1, JMJD6, KDELR1, KDELR2, KIF1B, KIF1C, KIF3B, LAMP1, LAMTOR1, LDLR, LGALS3, LGALS3BP, LIN7C, LLGL1, LMAN1, LMAN2, LMAN2L, LOXL2, LRP10, LRPAP1, LRSAM1, LYAR, LYN, LYPLA1, M6PR, MACF1, MAL2, MAP2K1, MAP2K2, MAPK1, MAPK3, MAPKAPK3, MET, MIA3, MICAL1, MICAL3, MON2, MRC2, MSN, MTMR2, MTMR6, MYD88, MYH9, MYO18A, MYO1B, MYO1D, MYO1E, MYO5A, MYO5B, MYO6, NAPA, NAPG, NBAS, NCKIPSD, NECAP2, NEDD4, NEDD4L, NME1, NRBP1, NRBP2, NSF, NUMB, OCIAD1, OCIAD2, OPTN, PACSIN2, PACSIN3, PAK1, PDCD6, PDCD6IP, PDLIM7, PDPK1, PEF1, PFN2, PI4KB, PICALM, PIK3C2A, PIK3C3, PIK3R4, PIP4K2A, PIP4K2B, PIP5K1A, PITPNB, PLIN3, PPP3CA, PPP6C, PPT1, PREB, PREPL, PRKAA1, PRKCD, PRKCI, PRKD1, PSEN1, PTK2, PTPN23, PTPRJ, RAB10, RAB11A, RAB11B, RAB11FIP1, RAB11FIP5, RAB12, RAB13, RAB14, RAB1A, RAB1B, RAB21, RAB22A, RAB27A, RAB32, RAB34, RAB35, RAB3B, RAB3D, RAB3GAP1, RAB43, RAB4A, RAB4B, RAB5A, RAB5B, RAB5C, RAB6A, RAB8A, RAB8B, RABEP1, RABEP2, RABEPK, RABGAP1L, RABIF, RAC1, RALA, RALBP1, RAP1B, RDX, REPS1, REPS2, RER1, RHOG, RIN1, RINT1, ROCK1, RP2, RUFY1, RUFY2, S100A10, S100A13, SAR1A, SAR1B, SCAMP1, SCAMP2, SCAMP3, SCARB1, SCARB2, SCFD1, SCFD2, SCIN, SCRIB, SCRN1, SCYL1, SCYL2, SDCBP, SDF4, SEC13, SEC22B, SEC23A, SEC23B, SEC23IP, SEC24A, SEC24B, SEC24C, SEC24D, SEC31A, SERPINE1, SH3BP4, SH3GL1, SH3KBP1, SIRPA, SLC1A1, SMAP1, SNAP23, SNAP29, SNF8, SNX1, SNX12, SNX17, SNX2, SNX27, SNX3, SNX4, SNX5, SNX6, SNX8, SNX9, SOD1, SORT1, SPAG9, SPG11, SPHK1, SPTBN1, SPTBN2, SQSTM1, SRC, STAM, STEEP1, STX10, STX12, STX16, STX18, STX2, STX3, STX4, STX5, STX6, STX7, STX8, STXBP1, STXBP2, STXBP3, SURF4, SYNGR2, TAPBP, TBC1D10A, TBC1D10B, TBC1D17, TBC1D23, TBC1D4, TBC1D5, TBC1D8B, TF, TFG, TFRC, TGFBR2, TGM2, THBS1, TM9SF4, TMED1, TMED10, TMED2, TMED4, TMED5, TMED9, TMEM167A, TMEM87A, TNFAIP2, TOM1, TOR1A, TPCN1, TRAPPC1, TRAPPC10, TRAPPC11, TRAPPC12, TRAPPC2L, TRAPPC3, TRAPPC4, TRAPPC5, TRAPPC6B, TRAPPC8, TRIP10, TRIP11, TSC2, TSG101, TXLNA, TXNDC5, UBE2O, UBE3A, UBQLN2, UBXN6, UEVLD, UNC13B, USE1, USO1, USP7, VAMP3, VAMP7, VAV2, VCP, VIPAS39, VLDLR, VPS11, VPS13A, VPS13C, VPS16, VPS18, VPS25, VPS26A, VPS26B, VPS26C, VPS28, VPS29, VPS33A, VPS33B, VPS35, VPS35L, VPS36, VPS39, VPS41, VPS45, VPS4A, VPS4B, VPS51, VPS52, VPS8, VTA1, VTI1B, WASF2, WDR11, WDR81, WDR91, WIPI1, YES1, YIF1A, YIF1B, YIPF4, YKT6, ZFPL1, ZFYVE16, ZW10
Column: 41467_2022_32488_MOESM6_ESM.xlsx-TableS3E_OC43-Comparisons-Unnamed_85
Caption: 2-to-5-fold (Fig. 1C). In contrast, influenza downregulates many MCS proteins by approximately 2-fold, and HCoV-OC4**3**  Supplementary Data 3

Genes (626): AARS1, AATF, ACAA2, ACAP2, ACIN1, ACTC1, ACTN1, ACTN3, ACTN4, ADA, ADAM17, ADAM9, ADAR, ADISSP, ADNP, AHCYL1, AIFM1, AIFM2, AIMP1, AIMP2, AKAP12, AKR1B1, AKR1C3, AKT1, AKT1S1, AKT2, ALB, ALDH1A3, ANKLE2, ANO6, ANP32A, ANP32B, ANP32E, ANXA3, ANXA4, ANXA5, APAF1, APEX1, API5, APIP, APP, APPL1, APPL2, AQP1, ARAF, ARF4, ARF6, ARHGDIA, ARHGEF2, ARHGEF7, ARL6IP1, ARL6IP5, ARMC10, ASNS, ATAD3A, ATG3, ATG5, ATG7, ATM, ATP2B4, ATP5F1A, B4GALT1, BAD, BAG3, BAG5, BAG6, BAIAP2, BAX, BCAP29, BCAR1, BCL10, BCL2L1, BCL2L13, BCLAF1, BID, BIN1, BIRC2, BIRC6, BNIP1, BNIP2, BRAT1, C1QBP, CALR, CAMK2D, CAPN2, CASK, CASP3, CASP6, CASP7, CASP8, CAST, CAT, CAV1, CAV2, CBL, CCAR1, CD40, CD44, CD63, CD70, CDC34, CDC42, CDC73, CDK1, CDK5, CDK5RAP3, CFDP1, CFL1, CIAPIN1, CKAP2, CLDN1, CLPTM1L, CLU, COL4A2, COPS5, CORO1B, CPNE3, CRADD, CRK, CRKL, CRYAB, CSNK1D, CSNK2A1, CSNK2A2, CSTF2, CTH, CTNNA1, CTNNB1, CTNNBL1, CTSB, CTSC, CTSD, CTSH, CTTN, CUL1, CUL2, CUL3, CUL4A, CUL5, CYFIP1, CYFIP2, DAB2, DAD1, DAP3, DDAH2, DDB1, DDRGK1, DDX20, DDX3X, DDX41, DDX42, DDX47, DDX5, DFFA, DHCR24, DIABLO, DICER1, DIDO1, DNAAF10, DNAJA1, DNAJA3, DNAJB6, DNAJC10, DNAJC3, DNAJC5, DNASE2, DNMT1, DOCK1, DPEP1, DPF2, DTYMK, DUSP3, DYNC1LI2, DYNLL1, EEF1A1, EEF1E1, EHD1, EHD4, EI24, EIF2AK2, EIF2B5, EIF2S1, EIF4A3, EIF5A, ELMO2, EMC4, EMD, ENDOG, ENO1, EPB41L3, EPB41L5, EPHA2, EPN2, ERCC2, ERCC3, ERP29, ETV6, EVA1A, EXOC5, FADD, FAF1, FAM162A, FAS, FASTKD2, FBN1, FERMT1, FERMT2, FGF2, FGFR1, FHIT, FHL2, FKBP1A, FKBP8, FLNA, FLRT3, FNTA, FUT8, FXR1, G6PD, GABARAP, GAPDH, GBA1, GBE1, GCLC, GCLM, GGCT, GHITM, GIPC1, GLG1, GLO1, GNAI2, GNAI3, GOLPH3, GPAM, GPI, GPX1, GRB10, GRN, GSK3A, GSN, GSTP1, GULP1, HAX1, HDAC1, HDAC2, HDAC6, HDGF, HGS, HIGD1A, HINT1, HINT2, HIP1R, HK2, HMGA2, HMGB1, HMGB2, HMGN5, HMOX1, HNF1B, HNRNPK, HRAS, HS1BP3, HSP90AA1, HSP90AB1, HSP90B1, HSPA5, HSPB1, HSPD1, HTATIP2, HTRA2, HTT, HYOU1, HYPK, ICAM1, IFI16, IGBP1, IGF2R, IKBKG, ILK, IQGAP1, IRF3, ITCH, ITGA1, ITGA3, ITGA5, ITGA6, ITGAV, ITGB1, ITGB3, ITGB5, ITPRIP, IVNS1ABP, JUN, KANK2, KDELR1, KDM1A, KIDINS220, KIF1B, KIFAP3, KPNA1, KRAS, LANCL1, LCMT1, LEMD2, LEMD3, LGALS1, LGALS3, LGMN, LIMS1, LMNA, LPXN, LTBR, LYN, MAD2L1, MAGED1, MALT1, MAP1B, MAP1S, MAP2K3, MAP2K4, MAP3K7, MAP4K4, MAPK1, MAPK14, MAPK3, MCM2, MCM7, MECP2, MGMT, MICAL1, MIF, MLH1, MRPL41, MRPS30, MSH2, MSH6, MTCH1, MTCH2, MTDH, MTFP1, MTOR, MTSS2, MYBBP1A, MYD88, MYO18A, MYO1C, NAA15, NAA35, NAE1, NBN, NCK1, NCK2, NCKAP1, NCSTN, NDUFA13, NDUFAF4, NDUFS1, NDUFS3, NEDD4, NEFL, NF1, NF2, NFKB1, NHERF1, NIBAN2, NLE1, NME1, NME3, NOC2L, NONO, NOTCH2, NPM1, NPTN, NQO1, NRBP2, NUCLEOLIN, NUMA1, NUP62, OGT, OXR1, P4HB, PA2G4, PAK1, PAK2, PAK4, PALS1, PARK7, PARP1, PAWR, PAX8, PCID2, PDCD10, PDCD5, PDCD6, PDCD6IP, PDCL3, PDIA3, PDK1, PDPK1, PEA15, PELO, PHB1, PHB2, PIGT, PIH1D1, PIK3R1, PIN1, PKN1, PKN2, PLCG1, PLEKHO2, PLSCR3, PML, PNMA2, POR, PPIA, PPID, PPIF, PPM1A, PPM1F, PPP1CA, PPP1R10, PPP1R13L, PPP2R1A, PPP2R1B, PPT1, PRDX2, PRDX3, PRDX5, PRKAA1, PRKAA2, PRKCA, PRKCD, PRKCI, PRKD1, PRKDC, PRKRA, PSEN1, PSMD10, PSME3, PSMG2, PTK2, PTMA, PTMS, PTPMT1, PTPN11, PTPN12, PTPRK, PTRH2, PTTG1IP, PUF60, PXN, QRICH1, RAB14, RAB35, RABEP1, RAD21, RAF1, RALB, RASA1, RB1, RBCK1, RBM10, RBM25, RBM5, RDX, RELA, RFK, RHOA, RIPK1, RIPK2, RNPS1, ROCK1, ROCK2, RPL10, RPL26, RPS27L, RPS3, RPS3A, RPS6, RPS6KA1, RPS6KA3, RPS7, RRAGA, RRAGC, RRM2B, RRP1B, RRP8, RSL1D1, RTKN, RTN4, SAP18, SCIN, SCRIB, SDCBP, SDF2L1, SERPINB9, SERPINE1, SET, SFN, SFPQ, SGPL1, SGPP1, SH3GLB1, SH3KBP1, SHC1, SHISA2, SHOC2, SIGMAR1, SIN3A, SIRT2, SIRT5, SLC1A1, SLC25A4, SLC25A5, SLC25A6, SLC27A4, SLC33A1, SLC75A1, SLK, SLTM, SMAD2, SMAD3, SMAD4, SMAD5, SMNDC1, SNW1, SNX6, SOD1, SON, SORT1, SP100, SPHK1, SPINT1, SPINT2, SPRY2, SPTLC1, SQSTM1, SRA1, SRC, SRPK2, SRSF6, STAMBP, STAT1, STAT3, STAT5B, STK24, STK3, STK4, STRAP, STUB1, STX4, STXBP1, SUPV3L1, SYAP1, SYVN1, TAB1, TAOK1, TCIRG1, TCP1, TFRC, TGFB1I1, TGFBR2, TGM2, THBS1, THOC1, THOC6, TIA1, TIAL1, TIMM50, TJP1, TLE1, TMEM109, TMEM161A, TMEM214, TMF1, TNFAIP8, TNFRSF10A, TNFRSF10B, TNFRSF21, TOMM22, TOP2A, TP53BP2, TPD52L1, TPR, TPT1, TPX2, TRAP1, TRIM32, TSC2, TSPO, TWF2, TXNDC12, TXNDC5, UBE2D3, UBE2M, UBE2O, UBE2Z, UBE3A, UBE4B, UBQLN1, UFL1, UFM1, UNC13B, URI1, USP15, USP47, USP8, UXT, VCAM1, VCP, VPS35, WDR73, WFS1, XIAP, YAP1, YARS1, YES1, YME1L1, YWHAZ, ZC3HC1, ZFAND6, ZFP36L1, ZMPSTE24, ZNF622, ZYX
Column: 41467_2022_32488_MOESM6_ESM.xlsx-TableS3E_OC43-Comparisons-Unnamed_90
Caption: 2-to-5-fold (Fig. 1C). In contrast, influenza downregulates many MCS proteins by approximately 2-fold, and HCoV-OC4**3**  Supplementary Data 3

Genes (38): ACAA2, AFG3L2, AGK, AP3B1, APOOL, ATP5IF1, BAD, BAX, BCL2L1, BCS1L, BID, CNP, DNAJC11, GCLC, GHITM, GSK3A, HEBP2, HIP1R, HK2, HSP90AA1, HSPA4, LETM1, MICOS10, MICOS13, MTX3, NDUFA13, NMT1, OXA1L, PDCD5, PPIF, SLC25A4, SLC25A5, SPG7, TIMM13, TIMM22, TIMM50, TMEM11, TOMM22
Column: 41467_2022_32488_MOESM6_ESM.xlsx-TableS3E_OC43-Comparisons-Unnamed_95
Caption: 2-to-5-fold (Fig. 1C). In contrast, influenza downregulates many MCS proteins by approximately 2-fold, and HCoV-OC4**3**  Supplementary Data 3

Genes (53): ACBD4, ACBD5, ANXA1, ANXA6, ATG14, BCAP31, CERT1, CHMP1B, CORO1C, DNM2, EGFR, ESYT1, ESYT2, FIS1, GSK3B, INF2, IST1, ITPR1, ITPR3, MFF, MFN1, MFN2, MOSPD2, MTX1, MTX2, NPC1, OPA1, ORAI1, PACS2, PDZD8, PITPNM2, RAB7A, RAB9A, RRBP1, RTN3, SAMM50, SPAST, STARD3, STARD3NL, STIM1, STIMATE, STX17, SYNJ2BP, TARDBP, TBC1D15, TMCC1, VAMP8, VAPA, VAPB, VDAC1, VDAC2, VDAC3, VMP1
Column: 41467_2022_32488_MOESM5_ESM.xlsx-C_INFL-A-Unnamed_1
Caption: replicates on a different timescale, reflected by our choice of hours post-infection (hpi) timepoints: 0-1**2**  Supplementary Data 2

Genes (48): ACBD4, ACBD5, ANXA1, ANXA6, CORO1C, DNM2, EGFR, ESYT1, ESYT2, FIS1, GSK3B, INF2, ITPR1, ITPR3, MFF, MFN1, MFN2, MOSPD2, MTX1, MTX2, NPC1, OPA1, ORAI1, PACS2, PDZD8, RAB7A, RAB9A, RHOT1, RHOT2, RRBP1, RTN3, SAMM50, SH2D3A, STARD3, STARD3NL, STIM1, STIMATE, STX17, SYNJ2BP, TBC1D15, TMCC1, VAMP8, VAPA, VAPB, VDAC1, VDAC2, VDAC3, VMP1
Column: 41467_2022_32488_MOESM5_ESM.xlsx-D_HCoV-OC43-Unnamed_1
Caption: replicates on a different timescale, reflected by our choice of hours post-infection (hpi) timepoints: 0-1**2**  Supplementary Data 2

Paper: PMC9366835 (part 5 of 5)
